Source: Rummagene, which extracts columns of genes from supplementary tables. Genes are given as human symbols even where the study used another organism, and not in the table's order.

Genes (908): AAMP, AANAT, ABCB9, ABCG1, ABHD1, ABHD18, ABO, ACAD10, ACADS, ACAP3, ACTA2, ACTG1, ACTL10, ACVR1B, ACYP1, ADAM17, ADAMTSL4, ADCK1, ADD3, ADGRG3, ADORA2A, ADORA3, ADPRM, ADSS2, AEN, AFAP1, AGAP3, AGBL2, AGBL5, AGFG2, AIFM3, AKT3, ALG11, AMN, ANKRD26, ANKRD27, ANKRD44, ANKRD65, ANO9, ANP32B, ANXA2, AP1B1, AP1M1, AP2M1, APIP, APMAP, APOBEC3C, ARAP1, ARCN1, ARF5, ARHGAP10, ARHGEF11, ARL13B, ARL6IP4, ARL6IP6, ARMC8, ARPC2, ARPP19, ASF1A, ATAD5, ATF4, ATF7IP, ATG16L1, ATG3, ATG5, ATOSA, ATP10A, ATP1B1, ATP5PD, ATRIP, AVIL, AXIN1, B3GALNT1, B4GALNT4, B4GALT5, BAG4, BAHD1, BBIP1, BBS7, BCCIP, BCL2L11, BCL2L14, BCL7B, BCL9, BIN2, BLMH, BLOC1S2, BOLA2B, BORCS6, BORCS7, BORCS8-MEF2B, BTG2, BTN3A2, BUD13, C17orf107, C1QB, C1orf122, C1orf216, C1orf74, C20orf203, C6orf47, CA8, CALU, CAMK4, CAMTA2, CANT1, CAPN2, CARM1, CARMIL2, CASD1, CASP10, CBLB, CC2D2A, CCDC107, CCDC116, CCDC159, CCDC180, CCDC32, CCDC47, CCDC7, CCDC77, CCDC88B, CCM2, CCNJL, CCNT2, CCR4, CCR6, CCR8, CD226, CD274, CD58, CD68, CD79B, CD84, CDC37L1, CDK18, CDK5R1, CDK5RAP1, CDKAL1, CDKN2A, CEBPG, CEBPZ, CEP85L, CERT1, CFAP68, CFAP70, CHAF1A, CHI3L1, CHKB, CHMP3, CHRNE, CHST14, CIPC, CLCN2, CMTM6, CMTM8, CNGA1, CNOT2, COG2, COG5, COL4A2, COMMD2, COMMD8, COPRS, COPS7B, CORIN, CORO1A, CORO6, COX17, CPSF3, CPTP, CRACR2B, CRAMP1, CREBRF, CRELD1, CREM, CRKL, CRLF3, CSNK2A1, CST7, CSTA, CTNND1, CTSC, CTTN, CUEDC2, CUL2, CWF19L1, CYTH2, CYTH3, CYTIP, DCTPP1, DDHD2, DDX17, DDX28, DDX42, DENND1A, DENND6B, DGKH, DGKQ, DHFR2, DHRS11, DHRS7, DHRS9, DHX16, DHX32, DIPK1A, DISP2, DKK3, DNAJC21, DNAJC30, DNAJC9, DNASE1, DOCK6, DOK6, DPP3, DPP4, DPY30, DRC7, DSE, DSTN, DUSP16, DUSP3, DYNC1I1, DYNC1LI1, DYNC2I1, DYNLL1, DYRK1B, DYSF, DZANK1, EAPP, ECD, EDEM2, EDN1, EED, EEF1A1, EEF1AKMT3, EFCAB13, EIF2AK3, EIF2B1, EIF2B3, EIF2B5, EIF5, ELF1, ELF3, ELMO3, ELOA, EMC10, EMILIN2, ENDOU, ENO1, EPB41, EPOP, EPOR, ERBB3, ESYT1, ETV7, EXOC2, EXOSC9, F10, FAIM2, FAM149B1, FAM184B, FAM193A, FAM194C, FAM229A, FAM234A, FAM32A, FANCE, FAS, FBXO40, FCGR2B, FCGR2C, FCHO1, FCHSD1, FCRL1, FCRL3, FCRL6, FHIP1A, FIRRM, FITM2, FOS, FPR3, FTCD, FTSJ3, FUZ, FZD5, GABPB1, GADD45B, GAL3ST4, GARIN1A, GAS2L1, GATAD2B, GDF11, GDPD3, GFOD1, GGNBP2, GGPS1, GGT7, GH1, GINS2, GIT1, GLB1, GLDC, GLRX, GLT8D1, GMIP, GNAI3, GNAO1, GNL1, GNL3, GNPTAB, GORASP2, GOT2, GP1BA, GPBAR1, GPC2, GPR135, GPR25, GPR3, GPR65, GPR83, GPR85, GRN, GRWD1, GSK3B, GTF2E1, GTF2H1, GTF2IRD2B, GTPBP8, GTSF1L, GUK1, H2AZ1, H4C12, HACL2, HARS2, HAS1, HBEGF, HBP1, HBQ1, HDAC3, HDDC3, HEATR1, HEATR5B, HEMK2, HERC4, HERC6, HIGD1B, HIKESHI, HIVEP3, HMOX2, HNRNPF, HNRNPLL, HRAS, HSPA6, HSPH1, IARS1, IBTK, ICE2, IDH1, IFI35, IFNG, IFNGR2, IFT46, IFT54, IK, IL12A, IL15, IL1B, IL24, IL2RB, IL6R, IL7, ILF3, IMP4, IMPG2, INAVA, INCA1, INF2, INSIG2, INTS11, INTS4, INTS6, IRAK1BP1, ISG20, ITGA2, ITGAL, ITIH2, JAK1, JAM2, JKAMP, JOSD1, JOSD2, KCNJ11, KCNJ15, KCNQ4, KCTD11, KCTD13, KCTD20, KDM4B, KDM5A, KHK, KIAA0232, KIAA1143, KIF1C, KIF21B, KLF12, KLHL20, KMT2B, KMT5A, KPNA1, KPNB1, KRT222, L3HYPDH, L3MBTL3, LAMTOR3, LAPTM5, LARP4B, LBR, LCAT, LETMD1, LGALS2, LGSN, LMAN1, LMAN2, LMTK2, LMTK3, LNP1, LPGAT1, LPIN2, LRBA, LRRC32, LRRC37A2, LRRC61, LSM2, LUC7L, LURAP1L, LY6G6C, LYST, MACIR, MAF, MALT1, MAP1LC3A, MAP2K1, MAP3K10, MAP3K3, MAP3K5, MAP3K6, MAPK3, MARCHF2, MARCHF9, MARS2, MAST3, MASTL, MCM6, MCPH1, MDN1, MECR, MED12L, MED19, MED28, METTL1, METTL18, MIF4GD, MINK1, MPHOSPH9, MPP2, MRM1, MRPL20, MRPL35, MRPS16, MRPS33, MTF1, MTFP1, MTG1, MTG2, MTO1, MXD1, MYB, MYBL2, MYC, MYH7B, MYL6, MYO16, MYO9B, NAAA, NCF2, NCK2, NCOA3, NCOA6, NDFIP1, NDUFA13, NDUFA2, NDUFAF7, NDUFS4, NEB, NEBL, NEK3, NEK4, NEK9, NFATC1, NFATC3, NFX1, NFXL1, NHERF1, NLRC3, NLRC4, NMD3, NMRAL1, NMT1, NPAT, NPC1, NPEPPS, NPIPB3, NPL, NPTX1, NR3C2, NRF1, NSMCE2, NT5DC2, NT5DC4, NUCKS1, NUDT13, NUDT14, NUDT16L1, NUDT22, NVL, OAS1, OAS3, OAZ3, OGFOD1, OGFOD2, OR10AD1, OSBPL1A, OSBPL2, OTX1, P2RX4, P2RY12, P4HA1, PAK4, PANX1, PATZ1, PBX4, PBXIP1, PCDH12, PCGF2, PCM1, PCSK7, PDCD1LG2, PDCD4, PDCD6, PDE4A, PDE6D, PDHX, PEAR1, PELI3, PEX11A, PEX2, PFAS, PFDN1, PFN1, PGBD1, PGLYRP2, PHETA1, PHF1, PHGDH, PHIP, PHOSPHO1, PIDD1, PIGH, PIGS, PIGU, PIGW, PIK3IP1, PILRA, PLA2G15, PLAAT1, PLAC8, PLCG2, PLCL1, PLD4, PLEKHF2, PLPBP, PM20D1, PML, PMVK, PNKD, PNMA2, POLB, POLR1C, POLR2C, POP7, PPARD, PPFIBP1, PPM1A, PPP1R11, PPP1R14A, PPP2R3C, PPP2R5E, PPP4R1, PPP6R1, PRAG1, PRKCE, PRKD1, PRMT6, PROCA1, PROSER2, PROSER3, PRPF40A, PRPSAP2, PRR13, PRSS35, PRUNE2, PSD4, PSMB7, PSTPIP1, PTBP3, PTDSS2, PTGER4, PTOV1, PTP4A3, PTPN18, PTPRS, PVRIG, PXMP4, PYROXD1, QNG1, QTMAN, RAB24, RAB38, RAB3D, RAB3GAP2, RAB3IP, RABL3, RAD50, RAD51, RALGPS1, RAPGEFL1, RASGRP1, RASL10A, RASSF5, RCL1, RCN1, REPIN1, RERE, REST, RGS14, RHOF, RHOH, RHOU, RHPN1, RIBC2, RIGI, RILPL2, RIPK4, RMDN1, RMP64, RNASEL, RNF13, RNF146, RNF19A, RNF215, RNF41, RNF5, RNFT1, RNH1, RNLS, RO60, RORA, RORC, RPH3AL, RPL21, RPP21, RPS10, RPS26, RPSA, RRBP1, RSPRY1, RTN4IP1, RTN4R, RUBCNL, RUNDC3A, RUNX3, S1PR5, SAAL1, SACK1G, SANBR, SAPCD2, SAT2, SBF1, SCMH1, SCN4A, SCO2, SCRN2, SDAD1, SEC14L1, SEMA4D, SEPHS2, SEPTIN1, SERPINE1, SGSH, SGSM2, SH2B3, SHC1, SHE, SIK2, SIRPB2, SIRPG, SIVA1, SKP2, SLC11A2, SLC12A4, SLC12A9, SLC19A1, SLC20A1, SLC24A3, SLC25A11, SLC25A25, SLC25A35, SLC25A36, SLC25A37, SLC25A39, SLC25A42, SLC25A51, SLC27A1, SLC30A7, SLC35A5, SLC38A12, SLC39A13, SLC41A1, SLC45A4, SLC7A5, SLC8A3, SLMAP, SMARCC1, SMARCC2, SMARCE1, SMC1B, SMURF1, SNRNP35, SNW1, SOFU1, SOS1, SP1, SPACA6, SPAG17, SPAG8, SPAST, SPATA2, SPCS1, SPDYE2B, SPDYE6, SPON1, SPSB1, SPTBN1, SRF, SRSF3, SRSF4, SSH3, ST3GAL6, STK38, STOML1, STX1A, SUGP1, SUN2, SUOX, SURF4, SUZ12, SWSAP1, SYDE1, TAB1, TACR2, TADA1, TAF4B, TAFA1, TAGLN, TARBP2, TAS1R3, TBC1D10C, TBC1D5, TBX6, TDG, TDRD12, TDRD7, TDRKH, TECTA, TES, TFAM, TGFA, THEMIS, THOC5, TIA1, TLE1, TLR4, TMBIM1, TMCC3, TMED2, TMEM120B, TMEM205, TMEM220, TMEM42, TMEM50B, TMEM68, TMEM9, TMEM94, TMOD2, TMOD3, TMPRSS6, TNFSF10, TNFSF12, TNIP2, TNIP3, TOMM22, TOMM40L, TOP1MT, TP53I13, TP53INP2, TPBG, TPK1, TRAFD1, TRAPPC14, TRAPPC6B, TRIM40, TRIM44, TRNP1, TSFM, TSPAN10, TSPAN16, TSPAN3, TSPAN31, TSSK6, TTC14, TTC34, TTL, TYMP, U2AF1, UAP1L1, UBAP1, UBE2D1, UBE2G1, UBE2J1, UBE2L3, UBE2O, UBQLN4, UBR2, UBXN4, UGCG, UPB1, UROS, USE1, USP12, UTP11, UTS2B, VMA22, VPS13A, WASF2, WASHC5, WDR4, WDR55, WDR83, WNT11, XPNPEP1, XRN2, YIPF2, YJEFN3, YME1L1, ZBTB1, ZBTB32, ZBTB34, ZBTB7A, ZC2HC1A, ZC3HAV1L, ZDHHC24, ZFP14, ZFP28, ZFP90, ZFYVE28, ZKSCAN4, ZMIZ1, ZNF107, ZNF132, ZNF197, ZNF304, ZNF311, ZNF383, ZNF44, ZNF470, ZNF501, ZNF502, ZNF519, ZNF540, ZNF551, ZNF565, ZNF568, ZNF573, ZNF583, ZNF585A, ZNF607, ZNF638, ZNF667, ZNF71, ZNF740, ZNF76, ZNF766, ZNF771, ZNF814, ZNF835, ZNF85, ZNF875
Column: ijmsv22p1344s7.xlsx-PBC_eQTLGen_smr-Gene

Genes (259): ABCB9, ABT1, ACBD4, ACP2, ACTR3, ADAD2, ADCY3, ADD3, AHCTF1, ALDH2, ALDH5A1, ALG11, ANKRD27, ANO9, AP1M1, APIP, ARHGAP1, ARL6IP4, ARPC2, ATP5F1C, ATP6V0E2, ATP8B4, BOLA2, BORCS7, BTN2A2, C17orf107, C1orf216, CAMTA2, CCDC32, CCDC7, CCDC77, CCM2, CCNT2, CDIP1, CDK2AP1, CENPO, CERS5, CFAP210, CFAP70, CHKB, CHRNE, CIMAP1B, CISD2, COG5, COL11A2, CRAT, CRLF3, CWF19L1, DDX39B, DEMA1, DGKQ, DHX16, DISP2, DKK3, DPH3, DPP3, DRAM2, DTWD2, DXO, EEF1AKMT3, EFCAB5, EIF2B1, EIF4G3, ENDOD1, ENO3, EPHX2, ERAP1, ESYT2, ETV7, FAIM2, FAM162A, FAM177A1, FARP2, FBLL1, FCRL3, FTSJ3, GLI4, GOT2, GPR135, GPR83, GRHL3, GSDMB, GTF2H1, GTF2IRD2, GTPBP8, HEPHL1, HLA-G, HMOX2, HPCAL4, HPS5, HRAS, HSPB2, IFT38, IL12A, IRAK1BP1, ITGB1, JKAMP, KCNC4, KDM2B, L3HYPDH, L3MBTL3, LGSN, LMAN1, LNPK, LNX1, LRR1, LRRC19, LRRC56, MAP3K10, MAP3K5, MAPKAPK5, MARCHF2, MB21D2, MCOLN2, MCOLN3, MDK, MECR, MED15, MED28, MERTK, METTL18, MMEL1, MON1B, MTO1, MYBPH, MYH7B, NAA38, NAAA, NANS, NARF, NAT8, NCR3LG1, NECTIN2, NEK3, NEK4, NFXL1, NINJ2, NIPSNAP1, NMRAL1, NMT1, NOC3L, NPIPB12, NRBP1, NUDT13, OPN1SW, ORAI2, ORMDL3, P2RY12, PAK4, PCDHA7, PCM1, PCSK7, PDCD1LG2, PEPD, PEX14, PFN2, PGCKA1, PIDD1, PIKFYVE, PLCL2, PLSCR4, PM20D1, PNPO, POFUT4, POP5, PPHLN1, PPIP5K2, PPP2R5E, PRMT6, PRORP, PRUNE2, PRXL2B, PSD4, PSMC5, PTDSS2, PYROXD1, QRSL1, RAB29, RAB2A, RERE, RFTN2, RGS14, RIF1, RIT1, RMDN1, RNH1, RPL10A, RPS10, RPS26, RPSA, RTN4IP1, RUBCNL, SAAL1, SCHIP1, SCRN2, SEMA4D, SEPTIN10, SEPTIN2, SERGEF, SFI1, SFTPD, SIRPB2, SKP2, SLC2A8, SLC35A5, SLC36A1, SLC66A2, SMARCE1, SNTB2, SP1, SPNS1, SPPL3, SPTBN1, SSH2, STEAP1B, STIM2, STOML1, SUOX, SYCE1L, TADA1, TAF1C, TBX6, TCP11, TDRD10, TDRKH, TEC, TES, TM4SF1, TMBIM1, TMEM116, TMEM80, TMEM8B, TMEM9, TMIGD3, TPGS2, TPK1, TSFM, TSPAN10, TXNDC16, TXNRD2, TYMP, UBLCP1, UPB1, UROS, USP34, USP36, VAV3, VPS13A, YJEFN3, ZBTB49, ZFP90, ZFYVE28, ZNF107, ZNF132, ZNF304, ZNF470, ZNF519, ZNF749, ZNF880
Column: ijmsv22p1344s7.xlsx-PBC_Lung_GTEx_V8_smr-probeID

Genes (257): ABCB9, ABT1, ACBD4, ACP2, ACTR3, ADAD2, ADCY3, ADD3, ADORA3, AHCTF1, ALDH2, ALDH5A1, ALG11, ANKRD27, ANO9, AP1M1, APIP, ARHGAP1, ARL6IP4, ARPC2, ATP5F1C, ATP6V0E2, ATP8B4, BOLA2, BORCS7, BTN2A2, C17orf107, C1orf216, CAMTA2, CCDC32, CCDC7, CCDC77, CCM2, CCNT2, CDIP1, CDK2AP1, CENPO, CERS5, CFAP210, CFAP70, CHKB, CHRNE, CIMAP1B, CISD2, COG5, COL11A2, CRAT, CRLF3, CWF19L1, DDX39B, DEMA1, DGKQ, DHX16, DISP2, DKK3, DPH3, DPP3, DRAM2, DTWD2, DXO, EEF1AKMT3, EFCAB5, EIF2B1, EIF4G3, ENDOD1, ENO3, EPHX2, ERAP1, ESYT2, ETV7, FAIM2, FAM162A, FAM177A1, FARP2, FBLL1, FCRL3, FTSJ3, GLI4, GOT2, GPR135, GPR83, GRHL3, GSDMB, GTF2H1, GTF2IRD2, GTPBP8, HEPHL1, HLA-G, HMOX2, HPCAL4, HPS5, HRAS, HSPB2, IFT38, IL12A, IRAK1BP1, ITGB1, JKAMP, KCNC4, KDM2B, L3HYPDH, L3MBTL3, LGSN, LMAN1, LNPK, LNX1, LRR1, LRRC19, LRRC56, MAP3K10, MAP3K5, MAPKAPK5, MARCHF2, MB21D2, MCOLN2, MCOLN3, MDK, MECR, MED15, MED28, MERTK, METTL18, MMEL1, MON1B, MTO1, MYBPH, MYH7B, NAA38, NAAA, NANS, NARF, NAT8, NCR3LG1, NECTIN2, NEK3, NEK4, NFXL1, NINJ2, NIPSNAP1, NMRAL1, NMT1, NOC3L, NRBP1, NUDT13, OPN1SW, ORAI2, ORMDL3, P2RY12, PAK4, PCDHA7, PCM1, PCSK7, PDCD1LG2, PEPD, PEX14, PFN2, PGCKA1, PIDD1, PIKFYVE, PLCL2, PLSCR4, PM20D1, PNPO, POFUT4, POP5, PPHLN1, PPIP5K2, PPP2R5E, PRMT6, PRORP, PRUNE2, PRXL2B, PSD4, PSMC5, PTDSS2, PYROXD1, QRSL1, RAB29, RAB2A, RERE, RFTN2, RGS14, RIF1, RIT1, RMDN1, RNH1, RPL10A, RPS10, RPS26, RPSA, RTN4IP1, RUBCNL, SAAL1, SCHIP1, SCRN2, SEMA4D, SEPTIN10, SERGEF, SFI1, SFTPD, SIRPB2, SKP2, SLC2A8, SLC35A5, SLC36A1, SLC66A2, SMARCE1, SNTB2, SP1, SPNS1, SPPL3, SPTBN1, SSH2, STEAP1B, STIM2, STOML1, SUOX, SYCE1L, TADA1, TAF1C, TBX6, TCP11, TDRD10, TDRKH, TEC, TES, TM4SF1, TMBIM1, TMEM116, TMEM80, TMEM8B, TMEM9, TPGS2, TPK1, TSFM, TSPAN10, TXNDC16, TXNRD2, TYMP, UBLCP1, UPB1, UROS, USP34, USP36, VAV3, VPS13A, YJEFN3, ZBTB49, ZFP90, ZFYVE28, ZNF107, ZNF132, ZNF304, ZNF470, ZNF519, ZNF749, ZNF880
Column: ijmsv22p1344s7.xlsx-PBC_Lung_GTEx_V8_smr-Gene

Genes (298): ACTR3, ADAMTSL4, ADCK1, ADCY3, ADD3, ADORA2A, AFAP1, AGAP3, ALG8, ANKRD27, ANO9, AP1M1, AP2M1, ARL6IP4, ASB1, ATP10A, ATP1B1, BAG4, BBS1, BLOC1S2, BOLA2, BORCS7, BTG2, BUD13, BUD23, C17orf107, C1orf74, C2orf42, CAMTA2, CARMIL1, CCDC15, CCDC32, CCDC77, CCDC80, CCM2, CD274, CDIP1, CDK5R1, CDK5RAP3, CENPO, CEPT1, CFAP70, CFL2, CHKB, CHRNE, CLTB, COG5, COPB1, CORIN, COX14, CRAMP1, CREM, CRLF3, CSTA, CTRL, CTSH, CWF19L1, CYP4F12, CYTH2, DAPP1, DDX17, DDX42, DEAF1, DEMA1, DGCR8, DGKQ, DHRS9, DHX16, DHX32, DNAJB5, DNAJC27, DOCK6, DOK6, DPEP2, DPEP3, DPP3, DRC7, DSTN, EDEM2, EED, EEF1AKMT3, EIF2B1, EIF2B2, ELMO3, ENTPD2, EPB41L4B, ERAP1, ERMP1, ESYT2, ETV7, FAM234A, FARP2, FBXO40, FCGR2B, FCN1, FCRL3, FHIP1A, FHIP1B, FIRRM, FLCN, FTSJ3, GALM, GCNT1, GGT7, GIT1, GLRX, GOT2, GPATCH1, GPR25, GRN, GRWD1, GTF2H1, GTF2IRD2, GTPBP8, HAS1, HDLBP, HEMK2, HLA-DMA, HLA-G, HRAS, HSD17B13, ICAM5, IFT27, IFT38, IK, IKZF3, IL12RB1, INSIG2, IQCN, ITIH2, KCNJ15, KDM5A, KHK, KIAA1143, KIF1C, KMT5A, KRTCAP3, L3HYPDH, L3MBTL3, LCAT, LGSN, LIMD2, LMAN1, LMAN2, LNPEP, LPGAT1, LRP3, LRRC37A, LYAR, MADD, MAN1B1, MAN2A2, MAP1LC3A, MAP3K10, MAPK3, MARCHF2, MAST3, MCM9, MED19, METTL18, MIF4GD, MMEL1, MSH6, MTG2, MTMR6, MTO1, MYBL2, NAAA, NCOA3, NDFIP1, NDUFA2, NECTIN2, NELFE, NFX1, NFXL1, NMRAL1, NPIPB12, NPIPB13, NUCKS1, NUDT13, NVL, OGFOD1, OLFM1, OTX1, P2RX4, P2RY12, PAK4, PANX1, PCM1, PCSK7, PDHB, PEAR1, PELI3, PHIP, PIDD1, PLB1, PLCL1, PLCL2, PLPPR2, PM20D1, PNKD, POP5, PPHLN1, PPP2R3C, PRMT6, PRUNE2, PRXL2B, PSD4, PTDSS2, PXK, RAD9A, RCN1, RERE, RGL4, RIBC2, RIPOR1, RMDN1, RNF13, RNH1, RPL10A, RPL21, RPS26, RPS6KL1, RPSA, RTN1, RUBCNL, SAAL1, SAPCD2, SAT2, SCRN2, SEMA4D, SEPTIN2, SGSM2, SHC1, SHFL, SIK2, SIRPB2, SKAP1, SLC12A4, SLC25A39, SLC36A1, SLC41A1, SLC49A3, SNRPF, SNW1, SP1, SSH2, STEAP3, SUOX, SYCE1L, TAF1C, TAFA1, TAGLN, TEC, THOC5, TLR4, TMCC3, TMEM163, TMEM9, TMIGD3, TMOD3, TNFRSF13C, TNFSF12, TNFSF15, TPBG, TPK1, TRAF3IP3, TRIM15, TRIM69, TSPAN16, TSSK6, TTC34, TWF1, TYK2, TYMP, UAP1L1, UBA6, UBAP1, UPB1, UPP1, UROS, USP44, VAV3, WDR88, XPNPEP1, YJEFN3, ZC2HC1A, ZDHHC6, ZFP90, ZFYVE28, ZNF132, ZNF566, ZNF587B, ZNF740, ZNF749, ZNF76, ZNF814, ZNF875
Column: ijmsv22p1344s7.xlsx-PBC_Whole_Blood_GTEx_V8_smr-probeID

Genes (294): ACTR3, ADAMTSL4, ADCK1, ADCY3, ADD3, ADORA2A, ADORA3, AFAP1, AGAP3, ALG8, ANKRD27, ANO9, AP1M1, AP2M1, ARL6IP4, ASB1, ATP10A, ATP1B1, BAG4, BBS1, BLOC1S2, BOLA2, BORCS7, BTG2, BUD13, BUD23, C17orf107, C1orf74, C2orf42, CAMTA2, CARMIL1, CCDC15, CCDC32, CCDC77, CCDC80, CCM2, CD274, CDIP1, CDK5R1, CDK5RAP3, CENPO, CEPT1, CFAP70, CFL2, CHKB, CHRNE, CLTB, COG5, COPB1, CORIN, COX14, CRAMP1, CREM, CRLF3, CSTA, CTRL, CTSH, CWF19L1, CYP4F12, CYTH2, DAPP1, DDX17, DDX42, DEAF1, DEMA1, DGCR8, DGKQ, DHRS9, DHX16, DHX32, DNAJB5, DNAJC27, DOCK6, DOK6, DPEP2, DPEP3, DPP3, DRC7, DSTN, EDEM2, EED, EEF1AKMT3, EIF2B1, EIF2B2, ELMO3, ENTPD2, EPB41L4B, ERAP1, ERMP1, ESYT2, ETV7, FAM234A, FARP2, FBXO40, FCGR2B, FCN1, FCRL3, FHIP1A, FHIP1B, FIRRM, FLCN, FTSJ3, GALM, GCNT1, GGT7, GIT1, GLRX, GOT2, GPATCH1, GPR25, GRN, GRWD1, GTF2H1, GTF2IRD2, GTPBP8, HAS1, HDLBP, HEMK2, HLA-DMA, HLA-G, HRAS, HSD17B13, ICAM5, IFT27, IFT38, IK, IKZF3, IL12RB1, INSIG2, IQCN, ITIH2, KCNJ15, KDM5A, KHK, KIAA1143, KIF1C, KMT5A, KRTCAP3, L3HYPDH, L3MBTL3, LCAT, LGSN, LIMD2, LMAN1, LMAN2, LNPEP, LPGAT1, LRP3, LRRC37A, LYAR, MADD, MAN1B1, MAN2A2, MAP1LC3A, MAP3K10, MAPK3, MARCHF2, MAST3, MCM9, MED19, METTL18, MIF4GD, MMEL1, MSH6, MTG2, MTMR6, MTO1, MYBL2, NAAA, NCOA3, NDFIP1, NDUFA2, NECTIN2, NELFE, NFX1, NFXL1, NMRAL1, NUCKS1, NUDT13, NVL, OGFOD1, OLFM1, OTX1, P2RX4, P2RY12, PAK4, PANX1, PCM1, PCSK7, PDHB, PEAR1, PELI3, PHIP, PIDD1, PLB1, PLCL1, PLCL2, PM20D1, PNKD, POP5, PPHLN1, PPP2R3C, PRMT6, PRUNE2, PRXL2B, PSD4, PTDSS2, PXK, RAD9A, RCN1, RERE, RGL4, RIBC2, RIPOR1, RMDN1, RNF13, RNH1, RPL10A, RPL21, RPS26, RPS6KL1, RPSA, RTN1, RUBCNL, SAAL1, SAPCD2, SAT2, SCRN2, SEMA4D, SGSM2, SHC1, SHFL, SIK2, SIRPB2, SKAP1, SLC12A4, SLC25A39, SLC36A1, SLC41A1, SLC49A3, SNRPF, SNW1, SP1, SSH2, STEAP3, SUOX, SYCE1L, TAF1C, TAFA1, TAGLN, TEC, THOC5, TLR4, TMCC3, TMEM163, TMEM9, TMOD3, TNFRSF13C, TNFSF12, TNFSF15, TPBG, TPK1, TRAF3IP3, TRIM15, TRIM69, TSPAN16, TSSK6, TTC34, TWF1, TYK2, TYMP, UAP1L1, UBA6, UBAP1, UPB1, UPP1, UROS, USP44, VAV3, WDR88, XPNPEP1, YJEFN3, ZC2HC1A, ZDHHC6, ZFP90, ZFYVE28, ZNF132, ZNF566, ZNF587B, ZNF740, ZNF749, ZNF76, ZNF814, ZNF875
Column: ijmsv22p1344s7.xlsx-PBC_Whole_Blood_GTEx_V8_smr-Gene

Genes (485): ABCF2, ACP2, ADARB2, ADCY3, ADD3, ADNP, AFF3, AGO2, AGTPBP1, AIRIM, AK2, ALDH1A1, ALKAL2, ALS2, ANKFY1, ANKRD50, ANKRD55, ANXA1, APOL3, ARFIP1, ARHGEF3, ARL17A, ARL17B, ARL6IP4, ASB3, ASF1A, ATF3, ATP2B4, ATP6V0A1, ATP6V1G1, AZI2, B3GALT6, BANK1, BATF3, BBS7, BCAS4, BCL6, BNIP3, BRD3, BRSK1, BTF3L4, C19orf53, C5orf22, C9orf40, CAP1, CARD16, CASP9, CBX1, CCDC163, CCDC88B, CCL4L2, CCNI, CCP110, CCR5, CCT2, CCT8, CD226, CD28, CD2BP2, CD3D, CD44, CD68, CD82, CD93, CDC37, CDC42, CDC7, CDK10, CDKAL1, CDS2, CEMIP2, CENPW, CEP15, CEP250, CEP63, CERS4, CFAP119, CFLAR, CITED4, CKM, CLEC18A, CLEC18C, CLEC4F, CNOT1, CNPPD1, CNPY4, COG2, COMT, COX19, CPEB3, CPNE1, CSK, CSTA, CTBP1, CTC1, CTDNEP1, CTSH, CUL5, CXCL8, CXCR1, CXCR2, CXCR6, CYP2D6, CYTH1, DBNL, DCAF4, DDIAS, DEF6, DEGS1, DGCR6L, DIS3L, DNAAF19, DNAH1, DNAJB2, DNAJB4, DNMT1, DPEP2, DPP3, DPP7, DRAM2, DSE, DUS2, DUSP14, DUSP18, E2F4, EEF1D, ELL, ELMO3, ELOB, ELOVL5, ELP5, EPHB1, EPS15, ERAP2, ERC1, ERGIC3, ETS2, ETV7, F13A1, FAAP100, FABP5, FADS1, FADS2, FAM117B, FAM174A, FAM209B, FAM241B, FAM43A, FBXL5, FCAR, FCGBP, FCRL2, FCRL3, FCRL5, FOXN3, FSAF1, FSCN1, FXYD5, GAL3ST4, GIN1, GLO1, GOLM1, GOLT1B, GPBAR1, GPER1, GPR137, GPR183, GPR65, GPSM1, GRN, GSDMB, GTF2I, H4C11, HAL, HDAC4, HDGF, HEXB, HINFP, HNRNPC, HSBP1, HSF1, ID3, IFI30, IFNAR1, IGFBP4, IGFBP7, IKBKE, IKZF1, IL15RA, IL18RAP, IL6ST, IMPA2, IRF1, ISCA1, ITGA4, ITGB1BP1, ITGB7, ITK, JAML, JUN, KATNBL1, KBTBD11, KCTD20, KIFC2, KLF11, KLHDC10, KLHL12, KLRC1, KMT5A, LACTB, LCAT, LCN8, LEMD2, LETMD1, LIME1, LMAN2L, LMBR1, LNPEP, LTA4H, LTBR, LYN, MAEA, MAEL, MAF, MAPK14, MARCHF8, MCMBP, MDH2, MED20, MED22, MEI1, METTL22, MFHAS1, MGST1, MIS18BP1, MKKS, MLEC, MMP25, MPI, MPZL2, MRI1, MRM2, MRPL53, MRPS31, MSL2, MTHFD2, MTR, MTRF1L, MTUS1, MVB12A, MYL6, MYO1G, MYOF, MYOM1, NAAA, NABP2, NADK, NANP, NAPRT, NASP, NDUFA8, NDUFB1, NDUFB10, NDUFB5, NEIL2, NELFE, NELL2, NEU1, NFATC3, NIBAN3, NKTR, NLRP12, NMUR1, NOA1, NOTCH1, NQO2, NRP1, NSA2, NSF, NTN5, NUDT2, OTOF, OXLD1, OXNAD1, P2RX7, P2RY14, PAM, PATJ, PCBP2, PCCB, PCNX4, PDE1B, PFDN1, PFKFB2, PFKL, PGAP3, PGM1, PHAF1, PHF14, PHPT1, PHTF2, PIGC, PILRB, PJA2, PKIA, PLAGL1, PLEKHA1, PLEKHH2, PLGRKT, PM20D1, PMP22, PNKD, PNPO, POLR2B, POLR2J, POMT1, PPARG, PPP1R16B, PPP1R1B, PRDX1, PRKAB1, PRKD2, PSMD5, PSMD6, PSRC1, PTCD1, PTPRN, PTTG1IP, PURA, PWP1, PYHIN1, RAB8A, RABGAP1L, RAD23A, RAP1GDS1, RARS1, RBL2, RBM45, RGCC, RGS12, RHBDF2, RILPL2, RIPOR1, RMI2, RNASEH1, RNF125, RNF166, RNF216, RPAP2, RPAP3, RPH3A, RPL8, RPP21, RPS10, RPS9, RPSA, RRM2B, RSL24D1, RUVBL1, S100P, SAC3D1, SARM1, SAT2, SCAND1, SCFD1, SCLT1, SEMG1, SENP2, SENP6, SERP1, SFXN1, SIRPA, SIRT4, SLC16A3, SLC22A17, SLC25A39, SLC25A51, SLC2A9, SLC31A1, SLC35B3, SLCO4C1, SMYD2, SNRPB2, SNU13, SNX11, SNX29, SOCS2, SORD, SOX8, SP110, SPATA2L, SPG7, SPI1, SPIB, SPMIP8, SRBD1, SRP14, ST3GAL3, STT3A, STXBP4, SULT1B1, SUOX, SUSD3, SYCP2L, SYN2, SYNGR1, SYTL2, TADA2A, TAGAP, TATDN3, TBC1D4, TEF, TFG, TFIP11, TGFBR3, TGM3, THBD, TICAM2, TIGD5, TIMM29, TJP2, TM4SF19, TMEM107, TMEM116, TMEM179B, TMEM25, TMEM69, TMEM97, TNFRSF18, TNFSF13, TNNT3, TPM1, TRIM44, TRIM8, TRPC4AP, TSC22D4, TSEN15, TSEN34, TTC14, TTC32, TTYH2, TTYH3, TUBGCP2, TULP4, TYK2, UBA52, UBE2E2, UBE2E3, UBE2G2, UBE2Q2, UBXN6, UCKL1, UCP2, ULK3, UQCC1, URGCP, USB1, USP10, USP39, USP47, UST, VEZT, VMA12, VMO1, VPREB3, WDR19, WFS1, WWP2, XKR3, XKR6, YRDC, ZBTB14, ZBTB9, ZC3H14, ZFP14, ZFP36L1, ZGPAT, ZHX2, ZNF148, ZNF239, ZNF319, ZNF32, ZNF683, ZNF785, ZSCAN21
Column: ijmsv22p1344s7.xlsx-T1DM_CAGE_smr-Gene

Genes (836): AAGAB, ABCA5, ABCB1, ABCB9, ABHD1, ABHD16A, ABHD3, ABI3, ABI3BP, ACAD10, ACAP2, ACD, ACP2, ACTR1A, ADAMTS10, ADAMTSL2, ADARB2, ADD3, ADNP, AFF3, AGBL2, AGO1, AGO2, AGPAT2, AIF1L, AIRIM, AKR1A1, AKR1C4, AKTIP, ALDH1A1, ALDH8A1, ALKBH4, ALS2, AMMECR1L, ANKFY1, ANKRD46, ANKRD50, ANKRD55, ANXA1, AP3S2, APBB2, APH1A, APOBR, APOL3, ARAP1, ARCN1, ARFGEF1, ARFIP1, ARHGAP33, ARHGEF3, ARHGEF37, ARID2, ARL4D, ARL5A, ARL6IP4, ARMC10, ARPC2, ARPP21, ASF1A, ATAD5, ATG101, ATG9A, ATP2A1, ATP6V0A1, ATXN1L, ATXN7L1, AUP1, AURKB, AZI2, B3GNT9, B4GAT1, BAIAP2L1, BAMBI, BATF3, BBS7, BCAR1, BCAS4, BEND7, BLTP1, BOLA3, BPTF, BRD3, BRF2, BRSK1, BSCL2, BTF3, BTLA, C19orf38, C19orf53, C1orf216, C1orf56, C22orf15, C5orf22, C6orf47, C8orf76, C9orf40, CA14, CACYBP, CAMK4, CAND2, CANT1, CAPS2, CARD16, CARD8, CARHSP1, CARMIL2, CASP10, CASP6, CATSPERB, CBFB, CBX1, CCDC112, CCDC149, CCDC40, CCDC85A, CCDC88B, CCL2, CCNG2, CCNI, CCP110, CCR2, CCR5, CD207, CD226, CD3G, CD44, CD53, CD68, CD70, CD93, CDC37, CDC7, CDCA8, CDK10, CDK2AP1, CDK5RAP1, CDKAL1, CDS2, CEBPA, CELSR2, CENPO, CENPW, CEP112, CEP19, CEP250, CERS4, CERS6, CFLAR, CHD1, CHDH, CHSY1, CIP2A, CITED4, CLEC16A, CLEC4F, CNOT1, CNPY4, COASY, COL4A2, COL6A3, COMT, COPB2, COPZ1, COPZ2, COQ10A, COX5A, CPEB3, CPNE1, CPSF2, CPTP, CR2, CRYBG2, CSAD, CSK, CSNK1A1, CTBP1, CTC1, CTDNEP1, CTNNBL1, CTSB, CTSH, CUL5, CXCL8, CYP17A1, CYP2E1, CYSTM1, CYTH1, DBNL, DCAF4, DDB2, DDX28, DEF6, DEGS1, DGAT1, DISP1, DLG5, DMXL1, DNAAF5, DNAH1, DNAJB2, DNAJB4, DNAJC16, DNAJC18, DNMT1, DNPEP, DOK1, DOK6, DPF3, DPH1, DPM1, DSE, DSEL, DST, DTHD1, DUS2, DUSP18, EBF4, EED, EEF1D, EGR2, EIF3L, ELL, ELL2, ELMO3, ELP5, ENDOU, ENPP1, ENPP3, EOGT, EP300, EPHB1, ERAP2, ERBB2, ERBB3, ERC1, EREG, ERH, ERMARD, ETS1, ETS2, ETV7, EVI2B, EVI5, EXOSC9, F13A1, FAAP100, FABP5, FADS1, FADS2, FAIM2, FAM117B, FAM135A, FAM174A, FAM209B, FAM219B, FAM229A, FAM241B, FAM81B, FARP1, FARSB, FBRSL1, FBXO45, FBXW2, FBXW5, FCAR, FCHO1, FCHSD2, FCRL1, FCRL3, FFAR4, FGFR2, FHDC1, FKTN, FNIP2, FOCAD, FOXO6, FOXQ1, FSCN1, FYB1, FYN, FZD7, G3BP1, GAL3ST1, GAL3ST4, GALK1, GAN, GBE1, GDF11, GFOD2, GIPC3, GLE1, GLI1, GLI4, GLIPR1L1, GLO1, GLYR1, GMPS, GOLGA7B, GPBAR1, GPC2, GPER1, GPR137, GPR153, GPR183, GPR25, GRIK3, GTF2IRD2, HAGH, HAL, HBS1L, HDAC11, HDAC4, HDGF, HERPUD1, HEXB, HEXIM1, HEY1, HINFP, HIRIP3, HMGB2, HSBP1, HSD17B7, HSF1, HSPA8, IARS1, IDE, IER2, IER3IP1, IFI30, IFNAR1, IFNGR1, IFRD2, IFT46, IGFBP4, IGFBP7, IGSF10, IGSF11, IL10RA, IL15RA, IL17RE, IL18RAP, IL27, IL6R, IL6ST, ILF3, IMPA2, INO80B, INSL3, INTS9, IPO8, IQGAP2, ITGA4, ITGAV, ITGB7, JAML, JUN, JUND, KAT8, KCNA2, KHSRP, KIAA0319L, KIF23, KISS1R, KLF11, KLF5, KLHDC10, KLHL12, KLHL22, KLHL26, KLRC4, KMT5C, KPNA2, KRT1, KRT10, KTI12, KXD1, KY, LAMP5, LAMTOR5, LAX1, LBX2, LCAT, LCN8, LGALS9B, LIN54, LINGO3, LMAN2, LMAN2L, LMBR1, LMO7, LNPEP, LPIN3, LRPPRC, LSM14B, LTA4H, LTBR, LYN, MACROD2, MAF, MALSU1, MANEAL, MAP3K13, MAP3K14, MAPK14, MAPK8IP1, MARS1, MCM2, MED20, MED25, MGAT4A, MGAT4B, MGST1, MIEF2, MIPEP, MIS18BP1, MLLT1, MMP19, MMP25, MOB1A, MOB1B, MOGS, MOK, MPND, MRPL4, MRPL53, MRPS30, MSL2, MTG1, MTRFR, MTUS1, MYB, MYC, MYCBP, MYL6, MYO15A, MYO1E, MYO1G, MYOF, MYOM1, NAB2, NADSYN1, NAGS, NANP, NAPRT, NASP, NDUFA8, NDUFB5, NEIL2, NELL2, NEXN, NF1, NFATC2, NHERF2, NIBAN3, NKIRAS2, NLGN2, NLRP12, NME7, NOA1, NOB1, NOC2L, NOC4L, NOCT, NOL10, NOL3, NOTCH2, NOXA1, NPIPB6, NQO2, NRAS, NSF, NSL1, NTN5, NUDT2, NUTM2G, ODAD4, OGFOD2, OMG, OR2B6, OTOF, OXCT1, OXLD1, OXNAD1, P2RY14, PACC1, PAM, PANK1, PAQR9, PARD6A, PARP11, PARVB, PCCB, PCNX4, PCYT1A, PDCD4, PDE4A, PDE6D, PDE7B, PDRG1, PELI3, PGAP3, PGF, PHAF1, PHETA1, PHF14, PHF19, PHF5A, PHPT1, PHTF2, PID1, PIDD1, PIK3R3, PILRB, PIM1, PIM3, PIN1, PKIA, PLAGL1, PLB1, PLEKHA1, PLEKHA6, PLEKHH2, PLGRKT, PLK2, PLOD2, PM20D1, PMM1, PNKD, POLR1F, POLR2B, POP7, PPARG, PPCDC, PPIF, PPIG, PPP1R14C, PPP1R16B, PPP1R1B, PPP1R3B, PPP2R3A, PRDM4, PRKAB1, PRKCZ, PRKD2, PRLR, PRMT7, PROB1, PRP4K, PRR14, PRSS36, PRXL2C, PSD3, PSMD5, PSMD6, PSRC1, PTGS1, PTPRN, PTTG1IP, PVR, PVRIG, PWP1, PWWP2A, RAB19, RAB29, RAB2B, RAB3A, RAB40B, RAB8A, RABGAP1L, RAD51B, RAD54L, RAP1GDS1, RAPSN, RASA1, RASGRP1, RASIP1, RAVER2, RBL1, RBL2, RBM20, RBM48, REST, RET, RETREG3, REXO2, RFX7, RGCC, RGS14, RGS6, RGS9, RHBDF2, RIC1, RIPOR1, RMI2, RNASEH1, RNF144B, RNF185, RNF32, RNF40, ROBO3, ROPN1L, RORC, RPAP2, RPAP3, RPH3A, RPL8, RPS10, RSL24D1, RTKN, RTN4RL1, RTRAF, RUVBL1, RWDD2B, RYK, S100P, S100Z, SAC3D1, SAMHD1, SAP30, SARM1, SARNP, SAT2, SATB1, SBNO1, SCFD1, SCN2B, SCRN2, SEC11C, SEC14L1, SENP2, SENP6, SEPTIN5, SERINC3, SERP1, SERPINF1, SETD6, SF3A3, SFR1, SFXN1, SGCB, SH2B1, SH2D2A, SHE, SIK2, SIRAL1, SIRT4, SLC12A4, SLC17A5, SLC25A15, SLC25A39, SLC25A41, SLC26A5, SLC27A2, SLC2A4, SLC2A4RG, SLC35B3, SLC39A10, SLC39A9, SLC4A11, SLC5A6, SLX4, SMARCA4, SMARCC2, SMC6, SMCR8, SMIM34, SMPDL3B, SMURF2, SNAPC5, SND1, SNRPA1, SNRPB2, SNX11, SNX33, SOCS2, SOD1, SORBS3, SP110, SPATA24, SPATA2L, SPATA33, SPATA7, SPG7, SPI1, SPMIP8, SRBD1, SRM, SRRD, SSBP3, STAC3, STAT5A, STK10, STK4, STX10, STXBP4, SURF6, SUSD3, SYN2, TAB2, TADA1, TAF4B, TAGAP, TANK, TAS1R3, TAS2R60, TASOR2, TBCK, TBX6, TCAF1, TCEA3, TCL1A, TDRD6, TEF, TEFM, TEKT2, TF, TFIP11, TGM3, THBD, THEM5, TIGD5, TIMD4, TIMELESS, TIMM17A, TJP2, TLCD3A, TLDC2, TLR1, TM4SF19, TMBIM1, TMC8, TMED1, TMED10, TMEM107, TMEM116, TMEM135, TMEM65, TMEM69, TMEM94, TMEM97, TNFRSF13C, TNFRSF18, TNFRSF4, TNNT3, TOB2, TRAF5, TRAPPC3L, TRIM44, TRIM8, TRPC4AP, TSNAXIP1, TSR3, TSSC4, TST, TTC27, TTC31, TTC32, TTLL9, TTYH2, TTYH3, TUBGCP2, TUFM, TUNAR, TYK2, UBA52, UBE2E2, UBE2E3, UBE2Q2, UBE2R2, UBIAD1, UBXN4, UBXN6, UBXN7, UCHL1, UCK1, UCKL1, ULK3, UMPS, UQCC1, URGCP, USB1, USP37, USP39, USP45, USP47, UST, VIL1, VMA12, VMO1, VPREB3, VSIG10L, VWCE, WBP1, WDR19, WDR36, WFS1, XCR1, XKR6, YRDC, ZBTB14, ZBTB39, ZBTB6, ZBTB7A, ZC3H12D, ZDHHC24, ZFP30, ZFP36L2, ZGLP1, ZGPAT, ZHX3, ZMYM4, ZNF107, ZNF148, ZNF195, ZNF20, ZNF257, ZNF3, ZNF319, ZNF32, ZNF37A, ZNF384, ZNF469, ZNF485, ZNF511, ZNF578, ZNF608, ZNF671, ZNF683, ZNF76, ZNF768, ZNF780A, ZNF785, ZNF805, ZNF813, ZUP1, ZZZ3
Column: ijmsv22p1344s7.xlsx-T1DM_eQTLGen_smr-probeID

Paper: PMC11898843 (part 6 of 7)
